Source: Rummagene, which extracts columns of genes from supplementary tables. Genes are given as human symbols even where the study used another organism, and not in the table's order.

Genes (51): BRAF, KIT, NOTCH1, WT1, ATRX, RUNX1, PTEN, IDH1, BCORL1, MPL, ETV6, TET2, SMC3, SMC1A, MYD88, GNAS, DNMT3A, GATA1, KRAS, CUX1, EZH2, ZRSR2, SF3B1, NPM1, CBLC, PHF6, U2AF1, JAK2, BCOR, CALR, IDH2, PDGFRA, CBL, JAK3, IKZF1, CDKN2A, RAD21, TP53, SETBP1, CEBPA, NRAS, GATA2, CSF3R, CBLB, PTPN11, ASXL1, STAG2, FBXW7, ABL1, KDM6A, SRSF2
Column: 41375_2023_1919_MOESM1_ESM.docx-3-NGS_data
Caption: the standard NGS technology, the mutational screening included 54 different leukaemia-associated genes (Supplementary Table **S2b**)  Supplementary Material

Paper: PMC10317839
